Paper: PMC6854773
Gene lists read by software from the paper's tables and supplementary files (Rummagene). Names were converted to human gene symbols, whatever the organism studied; row order is not kept.

Column: 12864_2019_6233_MOESM8_ESM.xlsx-Sheet1-Gene; 12864_2019_6233_MOESM7_ESM.xlsx-Sheet1-Symbol
Caption: study by using Primer 5 and the available mRNA sequences in NCBI (Additional file **8**)  Additional file 8: Primers used for the RT-QPCR
Genes (40): ACOT12 CPS1 PYCR1 ACADVL FASN CS ENO4 HADHA G6PC1 LDHB ACSS2 GLUD1 ACSL1 ASL ASS1 HMGCS1 ACSM1 MLYCD ACACA ACACB GLUL ALDOB HMGCS2 CPT2 FBP1 PC ACAT1 HAL ARG1 FBP2 CPT1B ACLY ALDH7A1 ACAA1 CPT1A ACOX1 ARG2 AKR1B1 GOT1 GLS2
